Paper: PMC12808931
Gene lists read by software from the paper's tables and supplementary files (Rummagene). Names were converted to human gene symbols, whatever the organism studied; row order is not kept.

Column: CDR-2026-3055531-s001.docx-0-Gene
Genes (8): CXCL10 CXCR3 IL6 IL6R TGFB1 TGFB2 TGFB3 TGFBR2
